Paper: PMC12721125 (part 131 of 164)
Source: Rummagene, which extracts columns of genes from supplementary tables. Genes are given as human symbols even where the study used another organism, and not in the table's order.

Column: peerj-13-20467-s006.xlsx-c5_go_v2023_2_Hs_symbols-Unnamed_704
Genes (223): RAF1, RET, INPP5K, OPN3, MAPK3, HOXB6, HLA-G, PCGF5, RNF144B, HTR1A, STX17, ST6GALNAC1, RNF14, CDC50A, OR7A10, OPA1, LRP6, SYNJ2BP, NR1H3, HDAC3, TESK1, SURF1, SLC12A4, RAPH1, OR7A5, KLHL20, SPOCK2, PRKAA1, RAD51, MASTL, NUCLEOLIN, SHANK3, MRLN, NCR2, PYCARD, PIEZO1, SALL1, NKRF, IL17RA, KMT5C, TRPV2, NPR2, KIF1B, SIX6, GSTP1, SSRP1, NDUFAF4, OR10G7, RC3H1, USP13, TFDP1, PHEX, PIGF, RASSF5, HAO1, PLEKHF1, SLC2A8, SLC16A10, RASGRP1, MORC3, PSTK, LAMP5, RHOJ, TCP1, RALBP1, KCTD13, SSU72, OOEP, GIMAP6, TOPORS, KCND3, HLCS, MYCBP2, RGCC, MTSS1, L1CAM, SPMAP2, XKR6, HOMER2, HTR2C, KNTC1, STX11, RPL22, RPL39L, HIC1, LSM1, SMAD1, TBCE, PDHB, NDFIP1, MAP4K3, TNXB, PTPN3, SDC1, TAF13, IL10RA, TRIB3, MDN1, KLHL8, PDGFB, RBX1, RAI1, PIN1, SLC9A1, SLC26A3, RPS6, NPL, ONECUT1, RAP1B, PNPLA5, ILF3, SERPINI1, OLIG1, RHOB, IGFL4, MUL1, RIPK2, HR, SPOP, MBP, MST1R, PRKAG2, HEXIM1, S100A10, MPP3, HPGD, PRR5, NR2F6, RAB7B, RIOK3, PRL, TRIM6, SRRM1, RAMP1, PSEN1, MYO9A, XBP1, XPNPEP1, HSPB8, ISLR2, IFNA7, USP29, RAB14, SUSD4, HSPA2, RASSF9, SMCHD1, PIGR, POU1F1, YAP1, NT5E, ZDHHC17, SLMAP, IRF1, PYDC2, THEMIS2, PLEKHM1, SEC61A2, PPP1CA, ST6GALNAC6, WDR45, IL10, SUZ12, THSD1, FUT8, MME, PIK3C2B, SYTL3, KPNA6, USP19, MRPS18B, ZC3H10, RSRC1, RAB21, GP2, TRIM7, PDGFA, KRTAP20-1, SNX27, LILRB4, RORC, KIF4B, IL4R, UBD, TXNIP, SOX4, TBC1D2, MUSK, LHX9, NUP62, SLC39A5, HTRA2, LDB2, NME2, RARB, TMX4, SQSTM1, TSC1, MTA3, SRCIN1, SOD2, LAMTOR5, KANSL1, SLC4A10, KCNS2, RAI14, PIK3CA, PTPRB, PIWIL4, ORC2, VBP1, OR2A42, P2RY12, SELENON, INSM2, LRP4, TAF7, VCAN, SMO, KCNV2, PANX1, RNF7, RNF8

Column: peerj-13-20467-s006.xlsx-c5_go_v2023_2_Hs_symbols-Unnamed_705
Genes (216): PDGFC, SLC12A5, SMAD4, PRKAR1A, TRIM71, RIPK3, TARBP2, RAMP3, RAB27B, P2RX1, STAT1, NPPA, MAPK7, SMAD6, RARG, PIK3CA, PIK3C2A, ST8SIA1, PYDC1, OR2A4, KCNS3, OPN4, GPC1, PDGFB, TRPV3, SSU72L1, PINK1, RAD51AP1, RHOQ, KRTAP20-2, NKX3-1, RSRP1, PIGG, KANSL2, ZDHHC18, TYMS, OLIG2, LIMK1, HPN, RIPK2, NFAM1, SDC4, SRF, RASA1, SNX29, PPP1CB, HTR6, RPL13A, SMURF1, MECP2, HEXIM2, RHOC, MCRS1, TAF15, PYDC5, IL10RA, RBM22, HOXA10, MYO9B, INPPL1, RNF8, OR2A5, THY1, HTR2C, NTRK1, SELENOP, SRRM2, KIFBP, SOX8, XKR7, XPNPEP3, IST1, RAB17, PCGF6, PNPLA8, PSEN2, USP16, TFDP3, PRKCE, NDUFAF5, HSPA4, IL17RC, SRC, PARK7, LAPTM5, CDC50B, FUT9, XDH, PDHX, HTT, HDAC4, WDR6, RC3H1, KLK1, RBSN, SLC39A6, NDFIP2, TRIM62, TCP11L1, STX3, IRF3, UBE2B, SEC61B, TAL1, YJEFN3, RNF168, OPA1, OR10G8, IQGAP1, SPRY4, RAN, TBPL1, LEP, SLC26A6, MRS2, NECTIN1, KCTD21, RABGEF1, KEL, VIL1, SYTL4, HOXC10, MOSPD1, TIAL1, HSPD1, MX1, TP53I3, TRIM65, ZC3H7A, GIMAP7, PTPRC, POU3F1, IL6, MT3, MYBPC3, OR7C1, MYD88, RASGRP2, NOD2, MRPS18C, TPGS1, SKI, ILK, RGCC, KCNF1, TEX14, VDAC2, NR1H4, MMUT, STK11, HARS1, HRG, IFNA8, RASA3, STX19, S100A13, SBF1, MTDH, RAP1GAP, PROK1, SLC16A2, KPNA7, LARGE1, SPOPL, LIF, OR7A17, SYNJ2BP, HIF1A, PHLDA2, SLC30A10, PIK3C2G, P3R3URF, PLEKHM2, TBC1D20, PIK3CB, PKM, L3MBTL1, NR2E1, RNF6, MAP4K4, SOX4, KLHL41, RPL23, USP33, HFE, RNFT1, NUSAP1, TSKU, LRP8, LYAR, SMYD1, PLEKHG5, IL1B, MREG, RANBP3L, SHB, MAVS, USP25, SLIT2, RC3H2, PTPN6, HLF, OSR1, RPS7, NR3C1, RGS12, THOC1, SLC4A8, RAMP2, TRIM24, GULP1, MYC, SYK, TOB1, PTDSS1, PSEN1

Column: peerj-13-20467-s006.xlsx-c5_go_v2023_2_Hs_symbols-Unnamed_706
Genes (218): PDK1, TAX1BP1, VEGFA, SYT11, SLC39A7, PDGFD, XKR8, SKIDA1, YARS2, PYHIN1, PCID2, KCNG1, SLC5A7, RASAL1, RGS2, TIAM1, LRRC17, PABIR1, MOV10, TMEM119, ZC3H7B, SLK, IL4, GPC2, YAP1, IRF4, NDUFA13, IL10RB, NFAT5, TRIM72, OR7C2, RAC2, TBC1D21, ITGA1, USP26, MYLK, ST8SIA2, SYTL5, NR2F2, RNLS, TFPT, KCNV1, TAF2, UBE2C, RNFT2, PSEN2, RCC2, PDGFC, OSR1, NECTIN2, NDUFAF6, HLX, VAMP2, NPPB, SLC34A1, HOXA11, RBP4, ZC3H12A, STX4, SMAD7, POU3F2, KLK10, SMYD2, SEC61G, MRPS2, MYDGF, SLC12A6, LIMK2, NLRC4, RHOT1, KPNB1, HARS2, SSU72L2, RPL27, PTPRJ, LYNX1, TEK, HTRA2, S100A8, SNX3, LRRC4C, RARA, PRKAR1B, OR10G9, TRIM28, OR2A7, KRT18, PIK3CD, KANSL3, MBIP, HSD17B12, HUWE1, TTBK1, TRPV4, MTCP1, MED1, G6PC1, SRCIN1, IL18, PIGH, OLIG3, OSR2, PKP3, SPNS1, HOOK2, RHOU, SHH, PRKN, RARRES1, RBM4, TSPAN6, WIPI1, KIF5B, KCTD6, RAB19, SNAI2, UGCG, PIWIL1, TPPP2, TMEM33, MX2, GIMAP8, STAT3, RTCA, RCHY1, SDCBP, INS, PIK3CB, RPL3L, KPNA2, HSPA4L, PLK2, SOX9, TRPC5, RCOR1, TBR1, MPHOSPH8, MYC, PIK3CA, MDM2, IQSEC1, RPS8, PYDC2, MYOD1, KIFC1, OBSL1, MTF1, RNF19A, THY1, SLC26A8, PARP9, LAG3, TP53, TPH1, LGALS3, LATS1, STX1A, SEMA3A, HPX, RAB6A, IMPACT, GZMA, KLF15, PPP1R3B, STK33, MAP4K5, PHOSPHO1, KRTAP20-3, PTDSS2, VLDLR, RAP2A, HYAL1, OSBP, SPTA1, IFNAR1, IL6ST, SPSB1, OPN5, PTGS2, RNASE2, HRAS, PLIN3, RAMP3, SRRT, HILPDA, NR3C2, RAP1GAP, PTPRC, NTRK2, NRP1, RGMA, RAD51B, ZDHHC19, RNF125, LGI1, HDAC5, USP20, TAFAZZIN, SLC17A3, TAB1, PROK2, POLD1, MS4A1, HFM1, RASGRP3, RANBP2, SCAPER, TAL2, NODAL, P2RX4, MAPK8, PIK3C3, RNFT1, SRGAP2, LBX1, SFTPA1, TGFA, LIN7A

Column: peerj-13-20467-s006.xlsx-c5_go_v2023_2_Hs_symbols-Unnamed_707
Genes (217): RINT1, NEO1, USP22, TRIM73, RHOT2, PPP1R3D, SMYD3, LIN7B, TTBK2, TAFA3, NR4A1, STX7, TAOK1, PROX1, HOXA13, ZFP36L1, TFRC, RPL4, UPK1A, TPR, TRDN, P2RX7, PIK3CA, SEC62, VSNL1, USP28, RPS6KA3, IFNAR2, SPPL2C, HSPA5, HDAC6, KIFBP, SLC2A14, VIL1, RAET1E, ROCK2, RPGR, OSR2, MYOM1, RAD51C, TAMM41, LATS1, STK11, SSU72L3, PLXNB1, HYAL2, TRIO, MPC2, RNF128, TPH2, OR7A5, LAMA1, RASGRP4, ZDHHC2, RHOA, PDK2, SAA1, HSF1, KDM1A, KRTAP20-4, INCA1, NPPC, OTP, ST8SIA3, KCNG2, TAF3, SNW1, PIWIL2, PTK2B, MT-ATP6, OPRD1, RANGAP1, PIK3CB, SRI, SRC, NOG, TRPV5, TICAM1, PAWR, TICRR, TEKT1, SLC6A1, SRSF1, IL18R1, SEMA3B, RB1, PTGES3, HGF, RBP4, HUS1, RNASE3, MYO1C, PIK3CG, PIM1, MYD88, RGS22, TCAP, RAMP3, RAPGEF2, KIFC2, STX1B, HMBOX1, SP100, SLC39A8, RELB, OCLN, XKR9, HIP1, MUC1, NFATC2, ROCK1, POU3F3, RTCB, RASSF5, RPS9, HRC, OMG, LYPD6, OR2AE1, MS4A4A, KLK11, PIGK, SFTPA2, NT5C2, PCNA, RCSD1, PLPP2, KRT18, LGALS9, WNK1, SMAD3, NEDD4, SEC16B, PLA2G6, TBX6, HAS1, MSC, ZBTB1, GPC3, RC3H2, SPSB2, IRX1, PRNP, PABIR2, IL4I1, PRKAR2A, NDUFB1, KCNV2, TARDBP, SCX, HVCN1, GIMD1, PDGFRA, KARS1, HOOK3, KPNB1, PTPRN, MRPS21, TJP1, YTHDF2, VAMP3, LBX2, IL11, LGI3, TBC1D22A, TSLP, LRRC7, SLC34A2, SHOC2, NLRP1, MYH9, SLC18A2, NUCKS1, TMEM41B, ZFP36, UBE2E2, MAPK1, G6PC2, STUB1, RAPGEF1, SMO, MAPK8IP1, ITGA2, LATS2, SLC12A7, SYVN1, PYDC5, TXK, MEFV, RPL3, SKIL, HRG, LACRT, RFT1, RAB20, LRRC24, RAB6C, STAT5B, RGN, MFF, OR10H1, MCRS1, PSMC5, OR7D2, IL7, IRF5, POMC, SNX30, MTMR1, TMEM203, INSIG1, HTT, RAB1A, GZMB, LIN28A, RNF19B, IFT54

Column: peerj-13-20467-s006.xlsx-c5_go_v2023_2_Hs_symbols-Unnamed_708
Genes (219): INSIG2, PDK2, TRPM6, RPSA, HMCES, THY1, KRT20, HOXA2, HUS1B, ZDHHC20, PTPRN2, SMTN, PDGFRB, PIK3CB, STX2, ZMPSTE24, YWHAH, PIWIL3, VWA2, KLC2, PPP2CA, LIN7C, RB1, KIAA0319, HSCB, MXD1, VAMP5, TYK2, TMF1, KCNG3, TPO, TAOK2, TSPAN32, POU3F3, HSP90AA1, RIGI, RNF135, SEC24A, LRRC4B, PDK3, TRIM33, HRH1, KRAS, NEDD4L, PIK3R6, NT5E, RPL11, RHOU, IL6, NPR1, HPD, MECP2, MRPS22, NFAM1, RORA, REST, NFATC4, ZBTB16, SRF, IL7R, TBP, MPV17L2, SP2, RPL30, PRKAR2B, SSH1, PLD1, IRX2, UBXN2B, INCENP, TBXT, RD3, TEKT2, OCSTAMP, MT-ATP8, MFN2, PABIR3, STK4, TIPIN, STAT6, PTPN3, TAF4, PIK3R1, PSMD10, SRSF10, GPC4, NLRP12, RHAG, SLC6A2, RAB43, POU3F4, KLK12, SNX31, HSPA6, MTMR2, MSN, RASSF2, TAMALIN, VILL, MAPK8IP2, RBBP8, MYO1C, NUDC, SPSB3, RAP2B, MELTF, PDCD7, LIN9, LATS2, RPS6KB1, SLC18A3, ST8SIA4, RTRAF, TREM1, HAS2, SDC1, TBC1D22B, TARBP2, TRPV6, PRRX1, SMAD4, NDUFB10, SCAMP1, UPK1B, SLC12A8, MSH2, P2RY1, IL12B, NSFL1C, TMEM43, YES1, RIOX1, MYOM2, RAET1G, KRTAP21-1, TTC21B, RAB1B, RPL41, RPGR, OTUD7B, PIGL, HYAL2, PMEL, OR10H2, SMOC2, PMAIP1, RANGRF, TTBK1, TRPV4, SOCS1, RDX, HDAC7, SMYD5, SEC63, PTK2, HYAL3, MYL3, OR2AG1, KIRREL1, MYLK, SKOR1, USP3, OR7C1, TRIM74, SSU72L4, LGMN, HLA-DRB1, RABGEF1, ITGA3, LAMA2, SLC39A14, IL1A, SHOX2, SEMA3C, MAPK10, KHDRBS1, TCTN1, LRRK2, GZMH, TJP2, RER1, USP33, SLC39A9, RAD51D, RNF2, RAB44, NOS1, IRF7, STXBP4, RAPGEF3, LCK, ZFPM2, NR4A2, HHEX, IFNB1, ONECUT2, PIK3CD, LHFPL4, OR7D4, SLC4A2, RAPGEF2, LZTS1, PAFAH1B1, G6PC3, RIOK2, GK, PROM1, PITX2, TICAM2, PAXIP1, MYOC, OTOP1, SFTPB, LARGE1, LDB1, RHOB, STXBP2, KAT2A, RNASE6

Column: peerj-13-20467-s006.xlsx-c5_go_v2023_2_Hs_symbols-Unnamed_709
Genes (223): IRGM, TAF4B, LEF1, SPSB4, OR7E24, ZFYVE16, TSGA10, SEBOX, NFE2L2, PBRM1, NTF3, SKOR2, OPCML, GPC5, PDPK1, MGARP, TJP3, VWCE, RAET1L, HYAL3, IRX3, LRTM1, OVOL1, KISS1, RNF20, TMPRSS12, PIP5K1C, RCN3, SEMA3D, KAT2B, TSPOAP1, NPR2, TYRO3, NGFR, ILDR2, RGMA, RAP2C, SLC15A1, MTMR3, SSH2, HINFP, MRPS23, MYOCD, SLC5A5, MAPK8IP3, MAPK12, ITGA4, MT-CO1, TIGIT, RABL2B, PSME3, RPL11, SOFU1, SLC6A3, USP33, MRPL1, SRI, RAPGEF3, HRH2, SNX17, YBX1, TAOK2, TASL, SMTNL1, RPL31, RPL5, USP38, OR2AG2, TCAF2, MXD3, STOX1, PDLIM4, TBC1D25, LIN7A, SCAMP5, TENM4, NEDD8, RPSA2, LGR4, OR10H3, IFNE, KLK13, NOTCH1, SNAI1, SNX32, MKKS, RELCH, PIGM, PITX3, TXN, HMGA2, YY1, HRAS, PAK2, MEN1, RBM46, PRUNE1, LZTS3, TRIM71, ICOSLG, TRIM75, SELE, SP3, KRTCAP2, LASP1, HDAC8, UPK2, TBR1, RIOX2, TREM2, TIAM1, NDUFB11, IL1B, TRPM7, PTPN6, TEKT3, PIK3R2, TAOK3, RB1CC1, RAD52, RELN, POU4F1, RASA3, G6PD, PML, TK1, MYO18B, KICS2, RARA, SOCS5, HAS3, NR4A3, RUVBL2, PAK1, SLC3A2, VIM, SESN2, SNCA, LAMB1, PLEKHN1, PTPRS, ZNFX1, GK2, PRICKLE1, RHBDF2, TYK2, SSU72L5, RHAG, NSMCE2, RPL23, HSP90AB1, ST8SIA5, SHTN1, RHOG, RAB7B, ZDHHC21, OR7C2, RNASE7, KLHL12, SFTPC, RORC, PDK4, SLC1A5, HYOU1, LCA5, HUWE1, STX3, RNF216, ILRUN, PPARG, VAMP8, ZMIZ1, HSF1, REEP2, OTUD7B, SRSF11, GZMM, THEM4, RABGEF1, PIWIL4, RAB35, ST3GAL4, LCMT1, MYOM3, PIK3CD, N4BP1, MTCL1, PTK2B, RMDN1, KTN1, INHA, UFL1, PRKCD, P2RY12, SUMO1, KLC3, OGG1, OOEP, SLC6A4, NLRP3, IL18, HOXA9, PMEPA1, LRRN1, ZBTB38, STK11, TTC8, HMG20B, KRTAP21-2, IP6K1, LIPA, MYL4, METTL14, TMEM95, RIOX1, OXSR1, PSEN1, MSH3, SULT1C2, KCNG4, RHOV, PIK3R1, PELP1

Column: peerj-13-20467-s006.xlsx-c5_go_v2023_2_Hs_symbols-Unnamed_710
Genes (222): OSBP, RPL5, HMGCR, LNPEP, PTK6, SCG2, ZZEF1, LGR5, OR10H4, HSP90B1, SH3GL3, SLC9A8, OTX1, TTYH1, HBEGF, NDUFB2, TICAM1, TRIB1, TCEAL7, NEIL1, RASA1, PLXNB2, MYOCD, MAPK13, ST6GAL1, LLGL1, RELN, TM4SF5, VPS35, TNFAIP6, SLC9A1, STX4, N4BP3, RNF217, OPHN1, TRIM77, PML, SIN3A, TYRO3, MRPL10, RAD54B, OR2AJ1, SNX33, TBC1D26, IDO1, RIGI, LAMP1, PPARGC1A, PECAM1, ITGA6, SLC40A1, KIT, REEP5, HDAC9, MRPS24, ICA1, SELENOF, MYSM1, ZNF304, SAFB, KRTAP21-3, PIK3R2, THG1L, TEKT4, PTPRC, STRADA, NT5C, POU6F1, KCNJ12, IRS2, LRRN3, SURF4, SOD1, STK39, ILK, RNF169, TTLL1, RPL37A, IL1R1, KAT5, YBX3, TRRAP, NSUN2, SELENOT, PDSS1, SLC67A1, UPK3A, OVOL2, PRKCE, SUPT16H, TBK1, USP44, POMC, PIK3R3, TRPV1, RARB, OGT, LEMD2, KLK6, LRTM2, HMGA1, RAB20, HIPK2, PDXDC1, RNF26, NID1, RASD2, RPL6, SOCS3, ROBO1, RHEX, HS2ST1, PRKAA1, PAG1, REP15, RBM7, SETD2, NFIL3, TLN1, TRPM8, LIN7B, PSMD10, MGRN1, ZBED6, IFNG, KSR1, PAPLN, ST8SIA6, HYOU1, LCK, ZBTB4, NMB, SNX9, MXD4, RWDD1, SSH3, PKM, RHBG, ZDHHC22, PSMG2, ZFYVE9, RERE, MTDH, MSH6, IAPP, IL18R1, HACL2, VAPA, GAA, MT-CO2, RNF11, THY1, SSU72L6, RNASEH2B, HSPA8, HOXB13, METTL3, SPTLC1, NOTCH3, PTX3, TYROBP, LAMB2, GPC6, KRT8, RAC1, OR7G1, RARA, TSGA10IP, INHBA, ZSWIM8, SLC2A4RG, IRX4, SRSF12, MAPKAP1, NTRK3, OR7D2, MACO1, PIGN, UIMC1, PIK3CG, MTMR4, PAK2, MKS1, RABGEF1, SLC6A6, USP39, UTRN, PKD1, SEMA3E, TIRAP, RNASE8, HRH3, TARDBP, RHOJ, MYO1E, HSPA5, TXN2, KLK14, PCID2, PES1, RSL24D1, LEF1, TIPE3, STC1, RPL27, NR5A1, TBX1, SNAI2, MFHAS1, RPL23, PTCH1, IP6K2, SLC15A2, TAF5, SMTNL2, GK5, SP5, OXTR, RBBP4, KIF26A, MYOT, TBC1D10C

Column: peerj-13-20467-s006.xlsx-c5_go_v2023_2_Hs_symbols-Unnamed_711
Genes (220): IFNGR1, RHOA, INPPL1, PDSS2, RHOQ, TEK, OR10H5, RET, MLLT3, RASSF2, TRIM8, TRPV1, ROCK2, LEP, UBE2K, RAD54L, UBASH3A, KRTAP22-1, SLIT2, TEKTIP1, NAB2, SGF29, PIK3R1, RACGAP1, SOX1, STAT5B, NUPR1, PPP1R3G, PAK3, POU6F2, SIGLEC14, HJURP, LCN2, TTYH2, KAT6A, NEIL2, HSPA9, HSPA1A, NDUFB3, KMO, SEMG1, STRADB, TMEM14B, RPL5, RBMY1B, SYNGR1, LEUTX, SAFB2, KTN1, TBX1, TUBA1A, NAV3, PKD2, WAPL, REM1, NKX3-1, MIA2, KCNJ2, RHCE, TOM1, PIK3R4, RNASET2, MT-CO3, SLC15A3, USP17L2, OR7G2, RPL7, MGAT4D, OXTR, RBM10, RAD23B, NUBP1, RNF2, NR5A2, RIT1, MRPS25, TSSK1B, ID2, PYCARD, PA2G4, SOD2, PSRC1, SBSPON, STAR, OR2AK2, RPL38, LRGUK, INPP5F, NAGK, PRKAA2, KIZ, SPDEF, SCG5, NOTCH4, MRPL11, YTHDF1, SLC8A1, PEX2, NOD1, IRX5, LSM1, REST, MADD, RASGRP1, ZBTB7B, TNP1, SPTLC2, STS, GAD1, IER3, SLC9C1, MTMR2, USP5, LRRTM1, STXBP1, HEXA, RXRA, MAPKAPK2, PPARG, GPER1, HBS1L, PARP3, PKD1L1, SLC22A2, TXNDC12, PIK3R3, LIN7C, KRTCAP2, HS3ST1, TSPEAR, SEMA3F, RAB11B, TLN2, RAB23, PM20D1, VCAM1, ZBTB16, IL1RAP, STC2, OR10A4, PRAF2, PELI2, NGF, ICAM1, IL19, HMGXB4, TBX10, RNF112, OR7D4, SORL1, NT5C1A, TLR4, ROBO2, LAMP2, RARRES2, MYOZ1, LHCGR, SRSF2, HOXD13, HRH4, PRKCG, TBC1D2B, PIGO, SMAD1, TBC1D13, TIAM1, MXI1, TWF2, MAPK14, RPS2, LLGL2, THOP1, TRIM41, MTMR9, SIRT1, STARD13, HMGA2, RPS6KB1, RNF31, ISG15, ICA1L, LEMD2, REEP6, ZDHHC23, STRAP, MYOCD, KLK15, SNAP29, LAMC1, VCP, METTL5, PCK1, MSX1, PTCRA, RASIP1, OTX2, HSPA8, SORBS1, USH1C, HAND2, ITGA8, RARG, PARK7, SLC41A1, TAF6, SERP1, OPRK1, GLUD1, IP6K3, SNX4, USP44, P2RX2, KIF7, TICAM2, PTGIS, RNF20, PTK7, PKP3, TCF7L2, SUPT20H

Column: peerj-13-20467-s006.xlsx-c5_go_v2023_2_Hs_symbols-Unnamed_712
Genes (218): ZBTB46, NLGN1, TXNDC17, PARP16, SOS1, STYX, OPRM1, KLK2, PHC1, TIRAP, WAS, SIRT2, IRAK1, RET, HSPD1, NELL1, USP7, INS, RAF1, SRSF3, LEO1, RHCG, IPMK, PRCP, LGALS1, LRRTM2, RNF213, TNP2, UCN, KAT6B, RFFL, STARD8, TLR2, PILRB, SCIN, VTN, PYGB, TTYH3, MSX2, RAE1, RPS27A, TIAM2, RGMA, GAD2, NT5C1B, TSSK1B, UBE2K, OR2AP1, USP45, IFI35, MAG, PAF1, MRPS26, PTGFR, RBCK1, TERF1, STK4, RHOH, MIA3, MGAT5, HSD11B2, SLC41A2, STUB1, NAA15, SIGLEC5, PIGP, RER1, YTHDF2, MYB, MT-CYB, SLC15A4, ZDHHC24, SPEN, RGS4, PIK3R2, RIT2, RUNX2, IFNGR2, MTOR, PDCD1LG2, VPS33A, LST1, IER3, MMP12, HMGB1, PDXK, SNCG, SYT11, PPIA, SGTA, NAGLU, SPTLC3, LHX1, PAN2, PECR, USH2A, NPAS4, METTL8, PPP3CA, PTGS2, LAMTOR1, TRIM5, RXRB, SLCO4C1, TUBB2A, PATZ1, NUDT16, TIGAR, RPL4, ROR1, PFN2, RBBP5, PIKFYVE, TWIST1, LEP, ICE1, HEXB, LBH, GLUD2, OR10J1, TSSK2, RAB32, SUV39H1, MTMR6, SNX5, NGRN, LBR, SERPINE1, SLC8A2, CRIPTO, IL1RAPL1, NAF1, NR6A1, HAX1, IFI16, SORBS3, HLA-G, PLA2G7, OSTN, TOMM20, GPI, MYOZ2, STARD3, RNF40, SEMA3G, MAPKAPK3, ITGB1, KRTAP22-2, TCAF1, ITCH, ZDHHC2, RHOU, NODAL, NBL1, RBM5, SUPT3H, TYK2, SEMG2, PSTPIP1, LPAR1, TFPT, LRP2, SLC22A5, SEC13, HSPBP1, PXK, KLHL1, SAGE1, RNF20, IL1A, RB1, TAF7, STXBP2, SMAD2, OVOL2, TMOD3, HS3ST2, PKHD1, LILRA5, SOX15, PPP1R17, HNF1A, RAMP1, P2RX3, IRX6, TRIM9, RPL7A, TLR9, HDC, TBC1D3, RNF125, KIR2DL4, KCNJ8, KRAS, RAD9A, USP19, MAPK15, HP, P2RX7, SLIT3, HSPA1B, RBX1, PNLDC1, LMAN1, STEAP2, OAS1, TGFB1, RORA, TBX15, OR7E24, INPP5J, LAMP3, NDUFB4, MRPL12, PRKCZ, RASGRP1, OR7G3, PRKACA

Column: peerj-13-20467-s006.xlsx-c5_go_v2023_2_Hs_symbols-Unnamed_713
Genes (220): HS3ST3A1, MIF, PPP3CB, SLC24A4, RBM14, LHCGR, SNX6, RFTN1, REC114, TLR2, P2RX7, LAMP5, SYT7, IL33R, ITGB4, LBX1, TWSG1, RNF135, TUSC3, SRSF4, STYXL1, IER3, RNF139, LILRB4, MYOZ3, KLHL17, SLC16A2, RAN, PRKDC, UBE2N, NAIP, HSPD1, VAX1, USP9X, GADL1, P2RY12, IRF1, REST, KLK3, RFC2, INPP5K, IFI27, LGALS16, SPI1, NPAT, LETM1, TEK, IER5, SLC41A3, TIMM10, ZBTB7B, PADI6, HSD3B1, PGF, RAF1, USP49, LAMTOR2, MTMR9, PHC2, MICALL1, PSTPIP2, PPM1A, HEXA, RGS7, RIPK1, SIGLEC9, TOB2, WASF2, HCAR2, TIAM1, NT5C2, TRIML1, PLD1, PDXP, STEAP4, PINK1, TSSK4, NLGN2, SIRT6, LRRC52, IFNK, ISL1, RND1, LPAR2, HMGB2, MRPS27, NUDT6, RELA, TICAM1, RHOA, LTK, HMCN1, SLIRP, SEC31A, HINT1, RNMT, RNF7, TOMM22, HSPA9, RBBP4, LMAN1L, ULBP1, PRKAG1, SFN, STX3, RAB33B, NBN, IFIT5, STARD4, PYGL, PEDS1, RARA, NDUFB5, ROR2, TAF8, IL1B, SOS2, PPP1R9B, MTA1, TBC1D30, SNX10, OS9, LRRTM3, GLUL, RPL8, PAWR, STXBP3, NRF1, SLC8A3, MAPK3, MAPKBP1, MYBBP1A, TERF2, OR7G1, SCN11A, LHX2, MUSK, SMAD6, TNF, VPS33B, RUVBL2, OR8A1, TREM1, RPS7, SUPT7L, TUBB2B, VWC2, SUV39H1, RHD, MMP14, NEMF, TXNDC2, HNF1B, SPTSSA, NAGLU, PARP6, OTX2, TBX18, NCK1, STAU2, UNC119, RNF40, KAT7, PKP2, PDE4B, KCNQ3, SPAST, PAN3, PRRT1, PTGS2, RAD9B, NOTCH1, IGSF1, PIK3R3, YTHDF3, KYAT1, SYK, RPL5, MAGEE1, SOX17, KRTAP23-1, PARP1, RB1, RPS3, TJP2, ZDHHC3, PTK2, GPLD1, RBP4, RAMP2, PNPLA1, TMEM108, SMAD3, SEPTIN12, SEMA4A, PKP1, MT-ND4, KLF4, IRS1, ITGA2, TSSK3, INSR, OAS3, NIBAN1, TMEM131L, LCLAT1, PIN1, RIMS1, OR2AT4, HSPG2, SGTB, TCAF2, MRPL13, USP28, PIGQ, TRIM6, HPCA, RXRG, MICAL1, SOX2

Column: peerj-13-20467-s006.xlsx-c5_go_v2023_2_Hs_symbols-Unnamed_714
Genes (217): SFRP4, PIP4K2A, ZHX2, STC1, TSPO, SRSF5, MRPS28, MT-ND5, SLC17A7, TAF9, RSPRY1, ITGA2B, SLC9A5, SLC25A22, GPM6A, SLIT2, INS, NAXE, VCP, PECAM1, PPT1, PKP2, RPS6KA4, VWC2L, NDUFB6, MYBL1, PTH, LMAN2, PLAG1, RTBDN, RPL9, TREM2, TNFAIP3, TBC1D3B, P3H1, PRKAG2, RND2, ZDHHC4, ROCK1, SH3BP4, MRPL14, TLK2, LHCGR, OR8B12, NRIP1, OASL, IFNL1, LIMK1, SQSTM1, LHX3, ISLR, PHC3, SPTSSB, SUSD6, HHAT, OR10J4, IREB2, QPCT, LYN, RPL6, RIPK1, KLHL20, OR7G2, STXBP5, KLK4, SORBS1, SYNJ1, NCKAP1L, LPAR3, LRRC8A, KYAT3, PARP10, RFPL1, PTK2, PARK7, MYPN, TENM1, SIX1, NOXA1, HNF4A, RCC2, HTR2A, RASSF2, NEU1, RWDD1, IER3IP1, IL1R1, TIMM10B, LDB1, TBX19, MAGI2, PHB1, MTSS2, RNF166, TICAM2, RFC3, LGALS2, TSSK4, RIMS2, TXNDC5, PAX5, LIMK2, MICALL2, RHOG, UBQLN1, MMP2, HS3ST3B1, USP5, LAPTM5, ZC3H12A, NT5C3A, RBBP7, ZAR1, NLGN3, NIBAN2, VCL, IFI35, SLC46A1, REC8, PNPT1, OSBPL8, HPGD, PIK3R4, TNKS, RNF8, UCP1, SOX10, KRTAP24-1, KLF7, RAB34, SIRPA, HSD3B2, HCK, TOMM40, LAMTOR3, PLEKHN1, SEMA4B, PRKN, VPS35, MVP, TLX2, TUBGCP2, ITM2C, IGBP1, MIF4GD, MAPT, IRS2, STYXL2, SAP18, HSPE1, S100A14, HMGXB4, RIPK2, TMIGD1, NCBP1, STX4, TESK1, RBM47, ISL2, STIM1, NPM1, SOX9, SOX18, SEPTIN14, RNF14, PIGS, SMARCA4, MIF, IFFO1, HSPB1, KAT8, MAPK4, P2RY1, SCNN1B, ULBP2, TMEM98, USP44, SEC31B, SZT2, HMGB3, GLYCTK, NUF2, PTK2B, RARG, HMG20B, UBE2D1, SMAD4, IGSF11, SVIP, OR2B11, SPATC1L, RADX, PAF1, GAL3ST3, WASHC2C, TOP2A, PRRT2, RPS6KB1, PDE4D, LCTL, IL36R, KCNRG, PPP3CA, RANBP1, SNX7, TTBK2, PEPD, PARP8, TAL1, TRIML2, RAMP3, RELN, RHOA, LRTM2, TECPR2, MTA2, RBPJ

Column: peerj-13-20467-s006.xlsx-c5_go_v2023_2_Hs_symbols-Unnamed_715
Genes (217): LIMS1, NRL, SEMA4C, MIEF1, RIPK3, UCP2, ULBP3, ZC3H8, MAPK6, NDUFB7, RYR1, IFNL2, KLHL24, PKP3, NKD2, PTPN3, HSF1, STING1, LRGUK, OR8B2, MTA3, NOXO1, SEPTIN2, OPTN, NUGGC, RANBP9, SNX8, KLHL15, PLEKHA1, PARP14, IFI16, RNF144A, HRAS, TTC21A, TAB2, MAK, LYPLA2, IL2, TXNDC8, RNASEK, VEGFA, ZDHHC5, OTC, ITCH, PARP9, HMGA2, LHX4, PEF1, TIMM13, RNMT, UBE2D3, RBKS, TULP3, OR10J5, GLYR1, MYZAP, TOPAZ1, NCF1, TREX1, PIGT, PHB2, NEU2, RFPL2, RHOB, SIRPB1, PACSIN1, VHL, RXRA, ISLR2, MYBL2, RDX, PAFAH1B1, HMGB4, NUCLEOLIN, INSM1, TUSC2, MT3, MMP9, IFI44L, SEH1L, LRRK2, SLC27A1, IHH, SH3GLB1, ISYNA1, LDAF1, TFAP4, OR7G3, RAG1, PRKRIP1, SULF1, HS3ST4, WASL, TBC1D3C, HSPH1, ZHX3, RPL7, LRFN1, PIP4K2B, PARL, RANGRF, QSOX1, VPS4A, PIKFYVE, SPACA9, RPLP0, NCBP3, TMIGD2, GPNMB, PAXIP1, HCLS1, RND3, MRPS30, KCNS1, SFTPD, SCRIB, RNF185, SMAD5, IRF8, WNT3A, PSAP, IBSP, TNC, TENM1, TSSK6, MYADM, LGALS3, RHOJ, PTK2, TBX2, TRIP12, LAMTOR4, OR2B2, MRPL15, ITPKA, RET, TOMM5, RLN2, KLK5, KCNH2, NT5E, TNIP1, RPS6KA5, TBL1XR1, PRCP, PRDM13, RS1, SOX4, PRKCA, NDRG4, ITGA4, SWAP70, LTA, SPEF1, SLIT3, PTK7, PDGFD, RBM15, SV2A, POLDIP3, TMEM214, ZBTB20, SREBF1, UFD1, STIM2, SPHK2, KRTAP25-1, IFI27, SLC17A8, P4HB, USP51, RC3H1, SLC46A3, SYNJ2, LMAN2L, ROCK2, MINAR1, TARDBP, REG3A, SARS1, USP47, STMN1, LDLR, SMN1, RYBP, TOM1L1, TIFA, RFC4, HOMER1, SRSF6, MTTP, TF, SUV39H1, PHF10, HNRNPA1, NPNT, LIME1, SMARCC1, PLXNB2, LARGE1, SYAP1, PER2, HTR1B, HHATL, SOX11, IL20RA, SKIL, GALE, KYNU, RFX2, PPP3CB, RAB38, VDAC1, TMEM106B, IGF1, NLGN4X, S100A7

Column: peerj-13-20467-s006.xlsx-c5_go_v2023_2_Hs_symbols-Unnamed_716
Genes (214): SKIL, NSD1, UTRN, SEPTIN4, HUNK, SART1, PALB2, IGF1R, RICTOR, L2HGDH, TBX20, TOMM6, MTDH, ZEB1, UBE2O, SDF2L1, USP51, RERG, LAMTOR5, IL20, PSEN1, TMEM108, TFDP3, PARP15, PRKAA1, RFC5, ITGB8, RESF1, SLC18A1, TAFAZZIN, KCNS2, MYC, LRIF1, LHX5, PRDM8, OR2B3, PPP3CC, KRTAP26-1, ITGA1, RYR2, SULF2, IFNG, PHIP, MAPK8, RHOQ, OSM, UMOD, HTR2A, NARF, PHF12, PBRM1, RPAP1, PTK2B, RGN, SMAD1, TIRAP, LDLRAD4, NEU3, PEX13, NCOA3, ULBP1, WDR44, LMBR1L, IFNL3, MRPS31, INSR, SWI5, LY6K, TNIP2, PTPN4, RBP4, TIMM17A, VEGFB, RPL7A, RET, RAB39A, RAB10, RPS7, SP1, MMRN2, RSAD2, IST1, SMYD3, GMDS, IKBKB, IL23A, RC3H2, PDPK1, TXNL1, SNX9, ITGAM, LRFN2, ZC3H12A, KLHL31, RHOBTB1, ZDHHC6, LTBP3, PARVA, ITSN2, VDR, STK11, NDNF, TRPC4AP, PTPRB, PIGU, NT5M, VPS25, ZNF174, SHH, SLC47A1, SV2B, IRGM, LCA5, S100A8, PRMT3, PNLDC1, NKX2-1, TBC1D3D, HSP90AA1, RNF207, SEMA4D, STK39, MAP1A, TWSG1, SYK, TNF, SLC6A6, MIEF2, HNRNPA1L2, SREBF2, UGT1A1, PKP4, RBM47, RFPL3, NCF1, RAG2, TP63, RASA3, TNFAIP3, PEX11A, TGFB1, HNRNPU, RANGRF, TOM1L2, NUMA1, HMGN1, MUC1, PLEKHA4, VPS50, TTBK1, PALM, NDUFB8, TTC21B, MRPL16, IGBP1, LMO4, NR1D1, RNF41, GALK1, NPFF, OTOP1, TCIRG1, RPA2, RORA, SMN2, PRKCD, TMOD1, OR8A1, PIP4K2C, MARCHF7, SCRN1, HRH1, KLK6, ZAP70, HS3ST5, HDAC1, LGR5, REG3G, TGFA, TBP, NEDD9, SGIP1, RXRB, OR8B3, RND2, PARN, RNF112, LZTS1, SPAG5, PIP4K2A, ICAM1, NLGN4Y, RNF144B, SPI1, HOXA5, GPR15, SRSF7, HIF1A, SLC29A4, STRIP1, SPIRE1, PAFAH1B1, UCP3, IFI6, SMAD9, TASL, RSPO2, POLR2G, LONP2, RNF19B, MKRN2, SOX12, KLHL41, LGALS9

Column: peerj-13-20467-s006.xlsx-c5_go_v2023_2_Hs_symbols-Unnamed_717
Genes (220): TAB1, PRKDC, MLH1, NTHL1, RBMX, PARP9, SPIN1, PIBF1, STRADA, TGFB1, PLOD3, FASTKD4, TRPM4, TACSTD2, NKX2-2, RPL8, TMEM135, GALK2, LYZL4, PLAT, TNR, MUC13, OXTR, HORMAD1, SEPTIN5, LRP8, WDR47, PAPPA2, SWSAP1, TTBK2, TYRO3, IKBKG, LGR6, NCF2, HSP90AB1, TOGARAM1, MYCBP, RYR1, IRS1, PIP4K2B, SRY, LPAR1, REV1, RFK, SRSF8, RHOU, TBX21, SART3, OR10K1, SNAI1, SOAT1, ZDHHC7, ZNF318, PARP1, RFPL4A, HNRNPA1L3, RGS2, NLRP1, ROGDI, LMBRD1, NDP, HRAS, NAV1, ULBP2, PELI1, SLC47A2, RHOBTB2, IL20RB, SIAH3, UNC80, PCNA, TPGS1, SLC7A5, MYLK, RIPK1, HRH2, NUP214, IGF1R, TFIP11, LEF1, ITPKA, OR8B12, REST, JAK2, NEU4, RPAP3, SP100, PRKAA2, HMGN2, UVRAG, RASGRP1, INSRR, NSD2, PTPRM, NR1D2, LRP2, RRP8, TIMM17B, SEMA4F, RTBDN, PAK1, PHF20, RPA3, REG3G, MAPK8IP1, PBX1, PEX2, NDUFB9, TAX1BP1, OR8B4, SPIRE2, LACTB, KLK14, MIPEP, PTPRC, LCP1, TBC1D3E, TF, HMBS, TOMM7, SLC11A1, VAT1, SCT, LRFN3, RYR3, URI1, OSMR, SLC2A2, MRTFA, HTR2B, REL, MRPL17, RAN, RNF157, SMAD4, S100A9, PRMT6, TAMM41, KRTAP27-1, LILRA4, MAP1B, ITGB2, RNF145, VEGFC, RXRG, SGK1, HYOU1, ZFP36, PTMA, RAB11B, IGF1, GPR15LG, RAB3GAP1, HS3ST6, RCVRN, RPAIN, VEGFA, LZTS3, TIPE2, RNF213, KNSTRN, VPS28, SPAG9, RPLP1, MRPS33, ITGA10, LGMN, SEC22B, SEPTIN6, IL23R, IFNL4, PRKCE, NEXMIF, PPP3R1, LHX6, PLA2G2A, STOML2, TXNRD1, IFIH1, NCSTN, HDAC2, PPCS, KCNS3, SV2C, KDM1A, PALS1, SYNJ1, ITGA1, SUMO1, LTF, UMOD, RUNX1, PEX11B, GMPPB, KLK7, UMODL1, VPS52, MYDGF, SNX5, PIP4P1, TKFC, PSENEN, TTC23, RBPJ, NPPA, ICAM2, SOX13, OR2B6, PIGV, TNNI3, IGF2, MARK4, RPL13A, PNPT1, TGFBRAP1, SMO, SLC18A2, ZC3H12D, TOPBP1, MTERF3

Column: peerj-13-20467-s006.xlsx-c5_go_v2023_2_Hs_symbols-Unnamed_718
Genes (217): SIN3A, PTMS, RPL39, SLC18A3, RPAP2, RFPL4AL1, PEX7, PRNP, PALM, MUC17, TNFRSF13B, SPARC, P2RX1, KCNV1, SDC1, OR8B2, RAB11FIP5, SYNJ2, PAK2, RPP14, S100A6, SPAST, MYCL, KPNB1, TTK, LEO1, HDAC3, NTN1, HTR2C, ITGB3, NDRG4, VPS53, RC3H1, RPLP2, VPS4A, RBBP4, OR8B8, GPR173, PRKACA, OR10K2, SMAD5, TOMM70, PIGW, HRH3, TYROBP, SNAI2, PTPRN, OTOP1, MRPS34, RTN2, USP15, TXNRD2, PEX5, REM1, GMPS, IL21, VEGFD, MRPL18, NAV3, HNRNPD, TBXAS1, PLA2G2D, IGF2BP1, RGCC, SPTA1, TCERG1, TARM1, TP53, PXDN, TIMM21, PLAUR, VCAM1, PAX2, NPPB, RHOD, LYN, SOCS1, LMTK2, SLC9B2, SYAP1, RBM14, NFE2L2, MYOCD, KLK8, LRRC26, HMGN3, ROR2, PARP1, SEC61B, NEXN, PLS1, NR1H2, KRTAP29-1, TLR1, HSP90B1, SBDS, LLGL1, TBC1D3F, LYZL6, SEMA4G, NDEL1, RFPL1, NKX2-5, RHBDD1, JHY, IFNLR1, REV3L, ITPKB, RNF146, LRPPRC, IARS1, TIMM10, PTAFR, PASD1, TBX22, VPS36, PARP3, SUN2, PCOLCE, KDM1B, SAFB, SOX4, STRADB, RPL24, HRH1, SEPTIN7, ITGA3, PID1, TPPP2, TBC1D12, TPBG, PF4, WDR54, RIPK2, NDUFC1, LEP, SLC15A4, POLDIP3, TMF1, IFT56, IFIT1, IGFBP3, MIXL1, OR2B8, TNS2, IL11, LACTB2, TOGARAM2, RPL9, SSX1, HS6ST1, TGFB2, ULBP3, PPP3R2, RYR1, RNF207, RUSC1, MSGN1, LHX8, ICAM3, PRKCG, GALM, RAB3GAP2, MARVELD3, S100A13, PIP4K2C, PPP1CA, NLRP6, VEZF1, UPF1, IRS2, RILPL1, UQCR10, TFE3, SRSF9, STX4, MUC1, KLKB1, MAPK9, SLC4A10, HORMAD2, IL26, PRKG1, TAB2, SYCP1, MAP1S, LHX3, SLC30A1, MME, RELA, IL10, NUP62, NALCN, TSPAN17, NUDT1, RNGTT, MACF1, LPAR2, PHF21A, ITGA11, NCK1, RYR2, SMURF1, PIP4P2, ZFP36L1, ZC3H14, LRFN4, SGK2, SPTY2D1, SOAT2, VAT1L, PCID2, HNRNPA2B1, LIME1, IP6K1, RBPMS2, ZDHHC8

Column: peerj-13-20467-s006.xlsx-c5_go_v2023_2_Hs_symbols-Unnamed_719
Genes (218): TBCD, MRPS35, TOR1A, RUVBL1, GPR18, PCK1, RC3H1, MSI1, MAP2, SOX8, LRRC25, RYR2, OR2C1, PAX5, ISG20, P2RX2, HS6ST2, PPP1R15A, KALRN, IP6K2, OTUD4, RNF151, NUDT10, PTPN1, RGCC, SCN10A, RPS10, NF1, IL23A, HNRNPA3, SPHK1, PRKACB, IARS2, RILPL2, MMP12, MYCN, RFX3, TBX3, RHOU, THBS1, RPLP0, NMBR, OR10P1, POLR2G, TSPO, REL, STAT1, SVIL, TECR, IGFBP4, SLIT2, ICAM4, STT3A, TTN, IFNW1, SOCS2, LEP, HRH4, TREM2, ITGA2, RNF212, LZTFL1, SRCAP, PIP5K1A, MAS1, USP8, TIMM22, KDM3A, LRCH1, HSPA1A, RRAD, PIP4P1, TRIM27, NBR1, OR8B3, LHX9, MACF1, HOXA13, CIMAP3, SERPINA5, UQCRC1, SH3GLB1, RFK, HRH2, PRKN, NGLY1, PLA2G2E, VPS4B, VTN, TPD52L1, RAB12, TPGS1, ZFP36L2, RPS19, TTC29, UNC93B1, REP15, TOB1, VHL, TNFRSF13C, HELLS, KRTAP3-1, MXD1, GNA11, SEL1L, S1PR3, SEMA5A, OR8D1, RYR3, UBA6, RAB3IP, QKI, IL34, SYBU, TAB1, PLXNA1, TBC1D14, PGC, RPP21, PCOLCE2, ITGA4, VPS37A, MAPKAP1, LIN7A, KLRC1, RORA, HTR4, LARS2, ITPKC, RCC1, TBC1D3G, UPK1B, LMAN1, SLC30A10, RELB, HMGN4, PLCB1, SCAF1, VDR, SDC4, VPS54, SNAP25, SPTAN1, MKKS, NR1H3, TENT2, SLC17A9, NPPC, NDUFA13, PATJ, NDUFC2, TXNRD3, SPATA7, SLC4A11, IL12A, SLC18B1, PTCH1, HNRNPR, MRPL19, KLK9, RBBP6, VNN1, RNF6, MUC20, ITK, RTN4R, TFF1, PIGX, PATZ1, RPF1, RHOA, PEX7, PRR5L, GALR2, ZC3H18, PAN2, SAFB2, WNT3, IFIT1B, IGFBP6, LPAR1, RFTN1, NKX3-1, NUPR1, RIMBP3, TIMM10B, RPL26, LRFN5, LRRC38, NAB2, PGLYRP3, SRY, TGFB3, NTN3, PARP2, KPTN, TANK, PTPRT, PAK3, MAG, SHANK1, TLR10, NALF1, PHF5A, PPP5C, STXBP3, NCR1, LHX4, KCNV2, SNAI3, IL11, SIRT4, SMARCA2, LEPROT, SYF2, ZDHHC9, PRKD1, TMOD1

Column: peerj-13-20467-s006.xlsx-c5_go_v2023_2_Hs_symbols-Unnamed_720
Genes (220): TLR2, LIG4, PIP4P2, SIRT6, PLCG1, RRAGA, TARS2, GNA12, IGF2R, KCTD1, NCKAP1, TFF2, SLITRK1, S100A6, TYR, PAN3, PIGY, TRIP6, MUSK, MKS1, ITGA2B, TADA1, RAB43, RPLP1, TBX21, VPS37B, TGFBR1, SPTB, OLIG1, TNFRSF14, NFATC4, SEL1L2, RBBP7, TBC1D3H, RAB13, SLC4A4, RHOC, SOCS3, RPS11, NUPR2, STXBP4, TBX4, SCN11A, COXFA4, SPATC1, NPRL2, RPRM, TRIM75, IGFBP5, ITPKB, RYR3, KRAS, SLC30A4, LRRC52, PSEN1, TBC1D17, MAPKAPK2, IP6K3, USP15, PPP1R15B, SPART, RFX6, PAWR, TECRL, TSPYL5, UBB, WAC, PTPRZ1, USP18, SHANK3, PLCE1, RGS4, HERPUD1, HS6ST3, SPON2, RORC, WBP4, SNCA, ZFPM1, SMCP, TMOD2, IL12A, IL4, VIL1, SAA1, MRPL2, MXD3, RGL1, IL23R, SRPK1, PFAS, PRKN, OR2C3, PRAG1, TWF1, KDM4C, TENT4A, VNN2, LGALS1, IDE, LRP4, RNF212B, SLC19A1, LRP1, USP9X, ITCH, OR8B4, IVD, ARK2C, STT3B, HSPA1B, TIMM13, OR10Q1, PGF, KANK1, PIH1D1, OTULIN, KLRC4-KLRK1, RGCC, KRTAP3-2, OR8D2, LMX1A, UQCRFS1, NMUR1, NF2, TOR1AIP1, LDHA, RIMBP3B, STAG1, HSD11B2, LIN7B, PRKACG, ZFP91, MYF5, RALA, RIMS1, LMAN1L, SASH1, MATR3, SYN1, LRRC45, WNT3A, SPHK2, MSN, WDFY2, RHBDD3, TPR, LHCGR, NCR3, NHLRC1, PAX6, TIMM23, MMP2, PTPRB, TPGS2, HMGN5, RGMA, STAT3, RPF2, NBN, GALT, PDCD1LG2, IL12B, HNRNPAB, TAOK1, HNRNPU, NR1H4, RUVBL2, HRH3, KLKB1, PIP5K1B, P2RX3, PAXIP1, PLA2G2F, SEMA5B, ITGA6, MACROH2A1, SLC18A2, MAGI2, IFT70A, HOXC9, IFIT2, RTN4RL1, PATL2, THY1, PGLYRP4, RNH1, SERPINB5, VTI1A, NUDT11, HTT, SHANK2, SOHLH1, ZC3HAV1, TOLLIP, MAP2K4, NLRC4, MRPS5, SDCBP, RELA, SWAP70, RHOV, GPR183, RFX3, IKBKB, PXK, PLXND1, ICAM5, PCP2, PAK4, NDUFC2-KCTD14, RC3H2, M1AP, RIOK1, RPS6KA3, PRMT5, RPP25, NALF2, SCAF11, PPP1CA
